Paper: PMC5609900
Gene lists read by software from the paper's tables and supplementary files (Rummagene). Names were converted to human gene symbols, whatever the organism studied; row order is not kept.

Column: oncotarget-08-63026-s002.xlsx-results_case1_model_trend_adjus-Unnamed_2
Caption: differences in allele frequencies between CTC 0-2 and CTC 3+ groups (p < 0.05, **Supplementary Table 2**)
Genes (138): ESR1 MEGF6 TMEM207 MYSM1 CLVS1 GPR39 PCDH7 IFNG NCF2 RSU1 FTCDNL1 OLFM4 LRFN5 C2orf69 IER3 SLCO3A1 CNTN4 PAPOLA SFSWAP ADGRL3 TEAD1 TOM1L1 PIM1 MYOM2 PDE4D PGRMC2 CHST13 CEMIP SLN ANGPT1 DDR1 FSCB FZD10 NR3C1 RUNX1 TGS1 GNPDA2 LRRN1 CHST9 ACTR3B HIBCH C8orf34 LYPD1 ZSCAN20 RGMA ZNF24 SLC6A15 ABHD17C SORBS2 SOX14 HEXA ARHGAP19 PPP2R2B FRAT2 MYT1L GRAMD2B SBSPON RCC2 KLHL23 GLRA1 TRIM9 INTS6 TEX29 C3orf22 ERAL1 CLEC3B PLEK CDC14C GPR12 ABCC8 VPS53 IL5RA IRX3 TRAF4 SHB NFATC2 TBX15 KCNC2 F2RL3 MSRB3 NLGN1 COL9A1 TSPAN2 NMUR2 IL26 TRH PRICKLE2 TMEM244 P2RY2 MAT2B ELMOD1 AUTS2 TMEM202 ZC3H18 ZNF397 HIGD2B ELMO1 TRIB2 SLC6A1 CSMD1 CFAP77 AIPL1 F2R MYO7A LRRC70 RD3 ZNF396 LTV1 JCAD UROC1 FLRT1 RPAP3 HS3ST3A1 ARIH1 MPPED1 TYW5 ACOT12 MYCBPAP ZSCAN30 RRP12 MACROD2 FAM124B NAV3 TMEM200A EIF4E GPATCH2 NAA20 ZNF326 LSM3 ATXN7L1 CTH LOXL2 HEYL FAM222B ITGB7 TBC1D26 CACNA2D1 RERGL
